Gene lists read by software from the paper's tables and supplementary files (Rummagene). Names were converted to human gene symbols, whatever the organism studied; row order is not kept.

Genes (10): BAK1, CASP9, EGFR, F2RL3, FAS, FASLG, IL2, IL6, MDM2, PRKCB
Column: 394_2019_Article_1925.nxml--Gene
Caption: genes as a response to AITC exposure in A375 cells. More specifically, intrinsic (e.g., BAK**1**)  Apoptotic gene expression in A375 cells exposed to AITC (10 µM) over 48 hBAK1CASP9EGFRF2RL3FASFASLGIL2IL6MDM2PRKCB

Paper: PMC7058602
